Paper: PMC10893102
Gene lists read by software from the paper's tables and supplementary files (Rummagene). Names were converted to human gene symbols, whatever the organism studied; row order is not kept.

Column: pharmaceutics-16-00285.nxml-Table_3-Basolateral_Transporters
Genes (9): ABCC3 ABCC4 ABCG2 SLC22A4 SLC22A5 SLC22A8 SLC47A1 SLC47A2 SLCO4C1
